Paper: PMC6305344
Gene lists read by software from the paper's tables and supplementary files (Rummagene). Names were converted to human gene symbols, whatever the organism studied; row order is not kept.

Column: fnmol-11-00472.nxml--Gene
Caption: (Wang et al., 2016; Zhang et al., 2017, 2018). These genes, listed in Table **3**  Candidate genes associated with unfavorable prognosis in GBMCACNA1HKCNN4bKCNB1KCNJ10PRKCGPRKCBCAMK2AC
Genes (5): PRKCB, CACNA1H, KCNB1, PRKCG, KCNJ10
